Source: Rummagene, which extracts columns of genes from supplementary tables. Genes are given as human symbols even where the study used another organism, and not in the table's order.

Genes (35): DCAF7, CALCRL, EXT1, CAVIN2, ATXN3, CHIC2, ACSL3, BCL10, CCR2, GPR20, BRI3BP, SPN, OSGIN1, SERTAD3, LRRC1, MAP3K7, MAPK1, PIP4P2, FBXO9, PTPRE, ITPRIPL1, VCL, ALOX15, DNAJB14, RNF4, CCDC91, ZNF641, TDG, CD200R1, C10orf105, ACADVL, CCNG2, ZNF654, TTC9C, ATG3
Column: Table_2.XLSX-RAvsHC_DE_genes-Gene_ID
Caption: Click here for additional data file

Paper: PMC5078319
